Paper: PMC3534140
Gene lists read by software from the paper's tables and supplementary files (Rummagene). Names were converted to human gene symbols, whatever the organism studied; row order is not kept.

Column: mv-v18-3057.nxml--Gene; mv-v18-3057.pdf-2-Unnamed_0
Caption: [3]. Seven genes have been identified as being associated with sutural cataracts to date (**Table2**)  Summary of mutations responsible for Y-suture cataractFTLGJA8MIPBFSP2CRYBA1CRYBB2CRYBB1
Genes (7): BFSP2, CRYBA1, CRYBB1, CRYBB2, FTL, GJA8, MIP
